Gene lists read by software from the paper's tables and supplementary files (Rummagene). Names were converted to human gene symbols, whatever the organism studied; row order is not kept.

Genes (20): POU5F1, OTX2, GATA6, GAPDH, KLF4, CDX2, DDX3Y, ESRRB, ZFP42, ID1, PRDM14, TBX3, SOX2, HPRT1, VIM, NANOG, FGFR2, FGF4, PPIA, GCA
Column: pone.0172920.s005.docx-0-Gene
Caption: converted using the iScript cDNA Synthesis Kit (Bio-Rad) according to manufacturer’s protocol. For primers (**S1 Table**)  Details of primers used for (qRT-)PCR.Primer sequences and annealing temperatures (Ta) for gene expression determination. Of primer sets not published before Genbank accession numbers are given. Otherwise references of publication are given. G Indicates primer sets used for genomic detection. * Indicates primer sets used for normalization.(DOCX)  Click here for additional data file

Genes (524): RNF145, CALML5, PAGE4, TUBA4A, ANXA1, IL4R, DDIT3, TKTL2, SPRY2, PACC1, BPTF, DYNC1LI2, RIPOR3, SYBU, MAGEB10, GCA, CYSTM1, SESN2, CAV1, HINT3, ARMCX6, PDZRN3, ARRDC2, CDC45, CA13, MYBPC3, MAP6D1, ABHD17C, SLC27A6, CRIPTO, TPM4, SYNCRIP, TMOD1, L1CAM, GCH1, EIF5, EXO1, ITGB2, ABCC2, MAGEB4, CNRIP1, NAA50, TNP1, MYLK, CRISPLD2, TRIM25, PDLIM7, SFR1, MIB1, TMEM131L, MCEE, ACSS2, IFI30, SLC9A9, SSBP2, BCL2L2, ARL8B, TUBB2B, SPRED1, SLC25A30, CYCS, PLSCR2, AP1S2, LRRFIP1, TSC22D1, CD163L1, H2AZ1, SIPA1L1, NGFR, MBTD1, COL22A1, CBS, MAEL, DNAH10, HPRT1, CDK7, ME1, EXOC3L4, UBE2K, SEPTIN10, QPRT, WSB1, APBA2, TLN2, EVL, LRRC59, TMEM45A, MCC, ACTA1, ANKH, GCLM, TMEM9B, PPAT, CCNE1, P4HA3, CEP72, CYP1A1, EGR1, HPGD, JMJD6, NEFL, CT47B1, FTH1, LAMB1, FLT3, LCP1, UTP14A, SLK, HNRNPDL, CYP1B1, STMN2, RHOQ, HSPA8, FRAT2, CHD9, ALPL, ALDH2, RIMKLB, TGFBR3, ID3, ACSL4, STC1, AHSA1, TPPP3, CCNE2, MYH1, LSM12, GALT, LINS1, DUSP4, CROCC, SLC28A3, ALDH3A2, GPC4, CGN, GXYLT1, UNC5B, SYPL1, GATD3, FRMD5, TMEM80, LRAT, DUSP6, CDC26, CDC37L1, ISOC1, LOXL2, STX12, ASRGL1, NQO1, ARRDC4, PLET1, ABCB1, ACAT1, SREBF2, TUBB3, EXO5, EFNA1, BCAS3, ZFP36L1, BLVRB, NTAN1, NPC1, ACADS, CALB1, TMEM106C, EVI2B, SOD1, FHIT, IL32, C2CD5, TMEM98, BBX, TMEM97, ETNK1, FUT5, DENND1A, SLC16A12, GSTO1, WAPL, SLC20A2, MKNK1, PRPH, HSPA5, MARCKS, S100B, CIRBP, ANKRD1, GRAMD1A, CALCOCO1, DNASE1, SLC35D2, PTER, SLC7A3, CCDC82, TCAF2, UGCG, CD47, ETS1, EIF3J, HBP1, RAB7B, RGN, ESYT2, SOCS1, ST3GAL6, PDGFRA, ASGR1, NXF3, PIM1, SHQ1, NRBP2, ZNF710, HSD17B7, REPIN1, ACTC1, CMKLR2, MMS22L, MSMO1, LRP1, DNASE1L3, NXT2, AFF1, ACER3, IL6, NEDD4, EFR3A, HAS2, SLC6A1, STRN, MME, GNG4, BCOR, SLC66A3, NUCB2, PSPH, GARNL3, NUDT11, ZIC2, TMEM268, DENND5B, FBXL20, IPPK, GLB1, BHLHE40, ETF1, RBMS2, OSBPL2, PARP9, RFC1, RPTOR, MET, CLIC6, PDIA4, RNF113A, ZYG11B, TRIM32, UPP1, ARSA, PALM2AKAP2, PTP4A1, ABCE1, LFNG, CALCOCO2, SLC39A14, GLI1, TPI1, LRP5, SH3BGRL, PDYN, COL5A2, NFAT5, PRUNE2, TPMT, HYOU1, NID1, CTNND2, RBM3, FES, SLC25A4, ZNF292, TNRC6A, TMBIM1, P2RX4, RBP1, TEX12, NEBL, RHPN2, ITGA5, NIN, PRICKLE1, PIM2, ADGRA3, FARSB, CLDN10, MPC1, ADGRG2, MRPL18, PRSS22, RNASEK, SH3BGR, GPI, CLTA, ADH6, CMBL, MAFF, NUPR1, SNCA, THEM4, PSAT1, SPRY4, PTPRJ, LRRC8E, AZIN1, STOM, SEC24D, ASZ1, SYNE2, MFAP5, PDE9A, RRAGD, F3, KCTD12, PRM1, PPFIA1, ATP6V1B1, ATP12A, SUPT4H1, CRISP2, HSPA14, TIMP2, DIRAS3, SLC10A1, SLCO4C1, SMARCA2, VIM, EID2, AGO2, FSCN1, MTUS1, CPEB3, TMEM106A, LCK, MAGEB16, DIP2C, PDLIM4, FABP5, ZNHIT6, TXN, PHLDA1, CYP51A1, ITFG1, RNF19B, RNF149, HOXD4, SLAIN2, SCML4, MS4A8, RNF128, SLC43A3, RBM38, BEX3, DOCK7, TMEM139, DAZL, GFPT1, HES2, RGS20, PPIG, PTPRK, ERI1, TMEM123, LDLR, BCKDHA, ABTB1, DNAJB1, OCIAD2, BEX5, DSC2, F2, RASD1, RRM2, DSP, JPT1, SLC2A3, ISCA1, CTSO, STXBP1, HMGCS1, CSRP2, UNG, MAPK13, XRCC2, XDH, CACNA1D, CRYZ, ADCY2, MACF1, SH3GL2, TKTL1, ECHDC1, MYOF, CXADR, TRADD, EEF2, DNM1L, NADK, HTATIP2, COMMD4, HSPB8, SLC26A6, ARHGEF2, HES6, TFRC, MCUB, ABCB8, SUGP2, SUB1, OTUD1, H2BC21, ZNF382, PEX10, BAG3, SRSF3, ST6GAL1, THBS4, INPP5K, ZNF569, PLAU, ABHD4, UBALD2, UCHL1, DDX39A, S100A14, MOGAT1, LDHA, TACSTD2, ATP6V1G3, KPNA4, CELSR1, CDH2, SERP1, C1S, SNX18, PIGV, LSR, RAB32, GSDMC, MTMR11, TAF7, LRR1, APBB3, CHORDC1, NFE2L2, MAD2L1, CASTOR2, FSTL1, SLC13A4, FOXO4, DNAJC15, GPX8, SCN2A, COL18A1, EIF1AY, MYL7, INA, SPRED2, NUDT10, DHRS9, ENPP4, HABP4, COQ8A, SPG11, KLRC1, ZNRF1, SQLE, JAM2, TBCE, NDRG1, TMEM65, GUSB, PHLDA2, UNK, GOLGA4, GFPT2, DHCR7, SULT1E1, CPXM2, DNAJA1, GIPC2, COL1A2, SUV39H2, SERPINA5, RTP3, GPR107, NSDHL, MRPL13, PDPR, KBTBD8, ATP9B, USP19, GCAT, RAC2, NIPAL3, ATP6V0D2, SLC20A1, ID1, NEFH, ANTXR1, KLF15, RBM20, ACTB, SRXN1, CD8B, PPP1CC, ALDH4A1, CKB, TUBB6, LY6K, NEDD9, MVK, FOS, TXNIP, JRKL
Column: pone.0172920.s006.docx-0-Gene_Symbol_NCBI
Caption: most 3-primed ends of the genes. Accordingly, a remaining 641 genes were differentially expressed (**S2 Table**)  Differentially expressed genes after microarray analysis.All genes differentially expressed (1.5-fold; p<0.05) according to microarray data are listed with their chromosome. Negative fold change (FC) values indicate lower expression levels in NHSM ICMs and positive values are at higher expression levels in NHSM ICMs compared with SOF ICMs.(DOCX)  Click here for additional data file

Paper: PMC5328396
